Paper: PMC11212774
Source: Rummagene, which extracts columns of genes from supplementary tables. Genes are given as human symbols even where the study used another organism, and not in the table's order.

Column: v319.xml-Table_1-Genotype
Genes (7): ADA2, RPL35A, RPS10, RPS19, RPS7, RPL11, RPS26
